Paper: PMC9559732
Source: Rummagene, which extracts columns of genes from supplementary tables. Genes are given as human symbols even where the study used another organism, and not in the table's order.

Column: fpsyg-13-966575.nxml--Unnamed_1
Caption: Research Topic, and expressed their opinions on the questions, following the ORID method (see **Table 1**)  Demographic statistics of the participants in TDL-TPACK constructionPRO1PHD1PHD2PHD3MAS1MAS2MAS3MAS4MAS5MID1MID2
Genes (7): PMPCA, MID2, EGLN3, EGLN1, MAS1, EGLN2, MID1
